Paper: PMC7199277
Source: Rummagene, which extracts columns of genes from supplementary tables. Genes are given as human symbols even where the study used another organism, and not in the table's order.

Column: v1.xml-Table_1-Symbol
Genes (14): PHLDA1, SLC9D1, CARF, SH3D19, PI4K2B, TPCN2, ACVR2A, THYN1, PLK2, ANAPC1, MAB21L2, CRCP, CEP128, TP53INP1
